Paper: PMC8408485
Gene lists read by software from the paper's tables and supplementary files (Rummagene). Names were converted to human gene symbols, whatever the organism studied; row order is not kept.

Column: cjh-42-07-594.nxml--突变基因
Caption: 2. 基因突变情况：通过NGS共检出69例患者伴基因突变,总突变率为28.0％，共12种突变基因，T-ALL（70.0％）较B-ALL（18.8％）患者更易发生基因突变（P<0.05）。突变基因详见**表1**  成人急性淋巴细胞白血病（ALL）突变频率较高的基因及其突变率［例（％）］NOTCH1IL-7RTP53JAK3FBXW7FLT-3PAX5
Genes (5): FBXW7, JAK3, NOTCH1, PAX5, TP53
